Paper: PMC11162479
Source: Rummagene, which extracts columns of genes from supplementary tables. Genes are given as human symbols even where the study used another organism, and not in the table's order.

Column: 41398_2024_Article_2921.nxml-Table_1-Unnamed_0
Genes (8): CCL11, CCL2, CCL3, CRP, CXCL10, IL10, IL4, IL6
